Paper: PMC11730691
Source: Rummagene, which extracts columns of genes from supplementary tables. Genes are given as human symbols even where the study used another organism, and not in the table's order.

Column: JIMD-48-0.nxml-TABLE_1-Gene
Genes (38): AFG2A, AFG3L2, AGK, APOO, ATAD3A, CHCHD10, CHCHD2, CLPP, CRLS1, DNAJC19, DNM1L, DNM2, GDAP1, HTRA2, LONP1, MCOLN1, MFF, MFN2, MIEF2, MSTO1, OPA1, OPA3, PAM16, PISD, PNPLA8, SERAC1, SLC25A46, SPART, SPG7, STAT2, TAFAZZIN, TAMM41, TIMM22, TIMM50, TIMM8A, TMEM70, TRAK1, VPS13D
